Paper: PMC5818597
Gene lists read by software from the paper's tables and supplementary files (Rummagene). Names were converted to human gene symbols, whatever the organism studied; row order is not kept.

Column: 204_2017_2102_MOESM1_ESM.xlsx-mRNA_microarrays-Unnamed_1
Caption: Supplementary File 1 Data summary for the RNA microarray analysis, including fold-change and p-values. The selected genes for follow-up qRT-PCR, CDKN1A, CHKA and SGK1 are highlighted in colour in the TargetID column (XLSX 168 kb)
Genes (997): ORC2 RAB23 ALKBH2 RAI1 CDKN2D P2RY11 TUBB3 SUMO2 JMJD4 BRI3BP TMED2 ZDHHC13 TRIP6 PHF23 CYP27B1 MIF VPS4B PMM2 CHKA CDT1 SQSTM1 SMN1 CDKN1B CCDC93 DBI MRPL36 ALDH9A1 SERTAD3 PNPLA2 WNT10A SH3BP5L PRPF6 TOR1AIP1 CACYBP SSR2 SMUG1 PELO CAB39L RPL38 FAM111A EEF2KMT ZBTB22 MSI2 DUSP1 ZNF671 RPS16 SPDL1 HMG20B STAT6 TIPRL ITGAE COQ10B HNRNPA1L2 ATP5MF PPHLN1 RPA1 CDK2 RPL9 DSE AGAP3 PPP4R3A ECD SDF2 HNRNPDL CCL20 RSPRY1 SPAG9 SLTM LRR1 WDR45B ZBED5 MXD4 CHEK1 PSMC3IP CDK5RAP2 PRIM1 MOB1A IL4I1 NFKBIE PPP2R5A CHRNA5 FAF1 CNIH1 SPATA2 ATP6V1C1 TSC22D2 NR1H2 ORC1 MAPKAP1 LIPT1 SKP2 XRCC6 NDUFC1 CCNA2 PEX19 FXR1 GLCE CSTF3 INTS1 BRD8 MTCH1 DUSP14 ENSA NICN1 JADE2 TTC17 CD48 CNBP GGA2 CIITA TRIP11 CDC45 ARIH2 ABCA7 NDUFB3 ATF2 NRBP1 CHIC2 NCEH1 MCM4 NOSIP MED20 MYL6B BATF CDKN2AIP ALG11 TMEM185B RBSN EIF2AK2 ZSCAN32 RRAS2 ACACA PAPSS1 EHD4 ABHD6 ANXA1 RPL26L1 METTL1 MAP1LC3B CCDC106 SRPK2 HOXC6 NDUFA7 ARHGAP19 TRIM33 TRAF6 ZBTB34 HBD SREBF1 EZH2 AP3B1 LSM7 CENPI HNRNPK KATNA1 NEK8 SLC25A3 GANAB H4C3 KIFC1 SLC9A1 RBM15 CEP152 BSDC1 NUF2 NECAP1 SLC30A1 SMOX RALY TERF2IP FAM133B PEDS1-UBE2V1 ZNF627 MICU1 RBL1 PPM1A RPLP2 TSPOAP1 DPH2 STMN1 MAD2L2 TMCO5A ELOB EEF1B2 MRPL57 IDH1 ZNF485 HNRNPA1 PDE6D ARRB1 MRFAP1 ULK1 GFUS ANXA5 IFIT3 RHBDF2 SLC15A4 MT2A RND3 MRPL58 NOP56 FNIP1 SAXO6 EXOSC2 MTCP1 RPS28 ARHGEF2 ANKRD49 METTL17 KLK10 MAD2L1BP TTLL12 HMGXB4 ATP1A1 BCDIN3D MEOX1 MDP1 SUGP1 NECAP2 SEC22C GK5 KIAA1191 CDC14B PWWP2B DEXI PPID MICB PNRC2 CAT EEF2K SLC16A6 MTX3 BIRC5 SGPL1 ALKBH1 LRCH4 ZNF593 EFCAB14 NEK6 SRSF9 CLCN3 CRYZL1 TOMM7 ADCY3 H4C8 NSF ANKRD36 RPP40 MRPS5 DCUN1D2 CKAP2L DPM3 CBLB SPTLC1 STRN3 APOBEC3F SARM1 BPGM ISCA1 USE1 UPF2 ADK PMAIP1 RBM12 RPS15A ZBTB32 EMILIN1 CCNE1 ZNF143 AP1G1 EXOSC6 KIF23 BIRC2 FERMT3 IL11RA ANKRD36B SPIB MKRN2 DDX19B ETF1 ANKRD9 PLEKHA3 YJU2B HOXC4 GPSM2 RNF103 CYTH2 ZC3HAV1 RBM5 ZNF174 PPIE ICOSLG SRSF7 PAQR7 SLC35F3 EIF4EBP2 ST6GAL1 ELF3 PRKAG1 AHNAK TNFAIP1 WHAMM RNF213 RRP12 CCDC117 PIGT NDUFS8 PIAS4 SF3B6 CDC37 ZNF134 SEC62 HLA-DQA1 TMEM41A BUD13 GSK3B ZNF544 ACAD8 INTS12 SNRNP40 RBBP6 TIMM9 PPM1B AFF4 IFNAR2 ZNF200 CISD1 UBXN2B KIF21B RBM4 SNRPF COXFA4 MIER1 CCDC34 ZBTB5 CSNK1G1 MAPK14 SLC29A2 TVP23B TNF TTC5 MBIP EXO1 HAUS1 RPL34 CNOT8 NISCH RPS26 MAP3K5 DDX59 NUP50 PGD PRDX3 ILF2 MMACHC SEC22A SH3TC1 MRPS9 GNAS IRF7 RFC4 SRF PIGC NMRAL1 NUP85 PHF20L1 MXD3 RFX1 THAP1 ERCC6L SELENOS RPS27 TRIM37 NUP37 KLLN RCE1 ATG7 TIA1 PTPRE TNIP1 NLGN2 ARF4 ARID1A PVRIG MT1A ATP6AP1 ARHGAP21 HDAC1 ACP1 MKNK2 PSMA2 SDC1 COPZ1 ARL6IP1 POLR2C JADE3 STX5 TUBA1A SRC FIGNL1 TJAP1 GPR183 ZNF564 SLC35B2 UBQLN1 LYSMD2 CLTA ATP1B3 THNSL1 ANKRD10 TP63 SMAP1 NR2F6 DYNC1LI2 URB2 AFG3L2 ZBTB14 EMC1 HPDL EGLN1 ETFA DCAF8 POMP TNFRSF17 FOXJ2 FANCE RPL13A SYNCRIP ERICH1 TMBIM6 ZNF419 PDXP ZNF823 WDR47 MOCS2 SCAMP3 PEX5 POU2AF1 RPL17 ELF2 TIPARP TMEM70 PIGO PRDM4 RAE1 WDR4 PHF19 IVNS1ABP GNG10 SLC25A15 ARIH1 MAT2B SNRPG MPZL1 EIF4G2 TNFRSF21 ORC5 CENPL NBPF20 TIFA HVCN1 ARL6IP6 IFI27L2 CD74 PSMG4 RBM33 SERTAD1 DEPDC1B DOLPP1 GNPDA2 CLDND1 ZCCHC8 ERCC3 EZR RAB33A ADIPOR1 SNX29 MFAP3 DPF2 SEPHS2 PFAS HJURP ELOC VAMP2 DUSP18 RAD17 ERF FDFT1 MED19 PYCR3 RNF38 SYPL1 CHCHD7 SDHB RUMY2 CCL4L2 ZNHIT3 STAU2 TXNDC17 BEND3 SON TMEM9B UQCR10 ASB3 B3GALT6 MOB4 BTF3L4 MRPL21 PXYLP1 SF3A3 ASF1B RPN1 SRSF5 RBM4B SREK1 NIN CDC25C ELP4 CNEP1R1 MSTO1 KBTBD8 CSTF1 RFC5 ZNF410 BTBD10 LAMA1 DMTF1 UQCC1 STXBP3 CMTR2 BOD1 ITGB7 LAMTOR2 FAM81A NHERF1 BMAL1 VCL MFAP4 LRRFIP2 MORF4L2 AVEN CEP55 MTHFD2 SLC38A5 CCDC51 NOL8 SAP130 G3BP1 ABI2 ITGAL CCL3L3 HMGCS1 EPB41L5 STX2 TM2D1 HECW2 OGT RPA3 CD47 IL27RA GNA11 RPS29 ATXN7L2 STARD13 BAG3 TUBG1 NRROS MTMR10 BMS1 ESS2 GPHN ZNF280B DCP1A CCL3L1 FASTK SIK3 ZCCHC14 RPS18 CCNB2 CXCL10 THYN1 PPAN-P2RY11 PIAS1 MRFAP1L1 GNG5 RPL23 CSNK1A1 SOX4 CANT1 RPLP1 ZBTB25 DMAC2 MNT SH3GLB1 FBXO8 HARS1 RNF34 POLR3H KLHL12 LSM5 SUN1 SIL1 PLEKHF2 IQSEC1 RBM22 CCNC PPIF CRLS1 UGT2B7 HACD1 MR1 TIMM8B GTF2B GUCY1A1 SEC61B ATG4D GXYLT1 FJX1 ARHGEF3 TXNDC12 MAF1 LSM3 BRD2 GSDMA SRSF10 GAR1 UBR3 SENP5 FICD IRAG2 PTMA PCBD1 NPY5R AURKA MRPS21 SACK1D TBP ZBTB4 TMEM115 CHCHD5 PRR14 S100A9 CKS2 TFG SGO1 MSMO1 TMEM203 ADORA2A KCTD6 MMAA OSGEPL1 MIEF1 GTF2E2 GRAP2 MBD1 TRAF1 ATP6V1E1 SETBP1 TAF2 UNKL DCAF7 RAD51C EIF1AX GPHRA CDCA2 SLC26A6 TSEN2 DNAJC30 DPAGT1 SPATA7 CD83 MCPH1 GRAMD2B PIGP RAB5C QRICH1 ZNF266 RFC3 CELF1 COX7B LCMT2 ARL2BP ZNF586 CCNDBP1 PLCG1 AHCTF1 TNFRSF10D RRAGC ROMO1 PSMD10 CCND3 OSGIN2 ATP6V1B2 GLO1 SLC39A3 MLLT6 TMEM128 TMEM50B ARMC7 TPST1 PILRA NEDD4 WDR20 MEF2C CD59 KIF2C POLR2D RINL CKLF TRMT5 TOB1 WTAP CENPE TRIM61 CHST4 PAQR8 SERGEF COASY CGGBP1 FAM53C CRIPT STX3 ST6GALNAC4 DNAJC9 RPL36AL HDDC3 YY1AP1 CDCA8 CREG1 MRPS33 DAZAP2 GLE1 SRP9 MYO5A UQCRH RNF41 UQCRHL ALKBH5 PEX11B PUM3 FGR ABHD17B ADNP2 PUS7 GBP6 CARS1 CS HSPB1 CDK19 LYAR ATP5ME SYF2 CYTIP MRPS18B CLK2 LZTR1 MRPL54 SSBP1 AKIRIN1 WAC TSTD1 FASTKD5 TIGD5 SRSF4 ATG12 TUBA1B CDCA5 SATL1 PEX2 RNPEP RNFT1 TMEM87A ISY1 CFL1 NHLRC2 LRRC58 OSTC POLB TRAK2 TNFRSF13B UGT2B17 ASH2L GMEB1 NUP42 INO80B MED28 SNRPE TXNRD1 ZNF622 TENT4B DHX29 CTNNBL1 NDC1 FBXO3 TPRG1L CSRNP2 POLR2G PIGM RPS24 METRNL NOL6 SLC16A9 SMARCB1 MCCC2 PLD6 NXF1 ZNF106 AKAP11 PIGB TMSB4X WBP4 HBE1 AK2 DERPC ASXL1 STK35 RAB2B ZC3H4 FBXL20 CCL2 CD300A RPL28 SMU1 TTC23 ATAD3A EIF1 SALL2 RBM47 PPP2CB MED8 PSMC1 MGAT2 ACTL6A TRIM68 MGAT4B ADIPOR2 SPRYD3 H4C5 TAF12 MAP3K7 CAMK2G FANCL CENPA BOLA2 NAGLU DDN RARS2 FEM1B PCGF2 PLK4 YEATS2 PLOD2 DIPK1B DNAJC8 BLOC1S6 MMP28 IFT38 DYNLT2B ONECUT2 PSMC4 UBTF CDK11B TCF19 FBXO22 STARD5 FOXO1 ZNF664 TMX2 PPP1R11 SNX6 SQLE TLR10 BOLA3 MTRF1L ZNF211 RPL37A ARHGEF17 TNS3 ZMYM5 TMSB10 GPR137 UBTD2 ABCF1 CHST2 SLC3A2 THOC5 TM2D3 METTL5 TIRAP EIF5B RPL6 HHLA2 PRRT3 SNIP1 RPAP3 CWC27 FBXO7 PJA1 CAV1 EPM2AIP1 HNRNPA2B1 HSBP1 EIF4H MYC SLAMF6 KPNB1 FKBP2 RNF146 DBR1 CRKL PSPH TFDP1 TSPAN17 CHMP6 AEN HCFC1R1 CCM2 VARS1 SLBP PRIM2 MGAT3 NME2 NEK2 FLVCR2 GCH1 CPNE1 ANG TM9SF1 CASP9 TUBB4B FBXO38 RYK ABRAXAS2 CDK7 PHYH AMMECR1 NDUFA3 INSIG1 DENND2D PTPN2 SCARB1 PNPO DEAF1 GABPB2 SEMA4D EXOSC4 UBE2Z LRFN4 LDLR LYPLAL1 TNFRSF8 STC2 CD86 OSCP1 IL16 NCOR2 CHMP5 TRIM8 TSC1 NAT1 LAT2 RNF4 TRIB1 DNASE1L3 FBXO21 SLC19A1 ZWINT FAM187B NDEL1 KHNYN NBPF10 TRIM4 INPP5D TMEM132A CRK NDUFAF2 DIABLO EIF5 URGCP ADCY6 SNAPC2 PPP6R3 FCRLB SIT1 AURKB TLCD3A RIPOR2 CXXC5 CXCR3 ZNF296 CNTRL JADE1 UBAP1 IP6K2 ERH TMUB2 M6PR

Column: 204_2017_2102_MOESM1_ESM.xlsx-mRNA_microarrays-Unnamed_6
Genes (68): CEP44 HBE1 RHBDF2 DDX42 PYCR3 CXCL10 SPIB EIF1 CHEK1 DNAJC24 STX5 SEC22A SRSF7 ABHD6 CDK19 CKS1B AURKB MOB3A PTPN7 RTKN UTP4 CSTF3 SNX29 PPP2R5A SLC43A3 LAT2 BRD2 CXCR3 CENPA PUM3 CHKA PHF23 OGT PPM1B EPM2AIP1 ATAD3A PSPC1 RNF41 FOXJ2 NHLRC2 RFC3 MXD4 MED19 RPS29 INTS2 SLC15A4 ACYP2 NEK6 TRIM68 PAQR8 ZBED5 RNF146 PIGM PIGF SNIP1 NHERF1 ZFYVE21 IQSEC1 PTPN2 SLC19A1 PKNOX1 DUSP14 FBXO8 WNT10A PTPRE SDF2 MED20 OCEL1

Column: 204_2017_2102_MOESM1_ESM.xlsx-mRNA_microarrays-Unnamed_16
Genes (1387): H3C13 RNASET2 VPS29 CIAPIN1 TAPBPL PPM1H ERCC1 EBP GPSM3 COMMD9 VNN2 MCTP1 EXOSC6 WDR73 ETFDH PGD PRMT3 MVK PITPNA PAN2 SMTN TRAP1 RASSF4 GPRC5C NPRL2 RPUSD3 RASA3 JPT1 PFKM CALR SIRT5 PIGH TSR2 KLK1 FGR ZNF395 BTF3 NUP54 INPPL1 F12 SDHD PGM1 GALK1 NT5C2 H2BC18 CBX5 WARS1 ASB9 CALM1 ST6GAL1 ZBTB25 ATF5 EXOC6 ICAM3 P3H1 COX15 SPATA2L CENPA GRAMD1A CBX7 STAT1 POLR2J3 MRI1 NUP35 EMC3 ZBTB24 UBIAD1 S100A4 IDH2 PPP1CB VEGFB PPP2R3B FLAD1 CMTM7 UBXN6 POGK SAT1 IRAK1 STIMATE FNBP4 FHL1 CIAO1 MAN2B2 SMAP2 CD300A DUSP12 PHYKPL SLC25A44 TP63 NRAS BLOC1S6 ARHGEF19 CCDC106 PLIN2 ZNF544 ZNF69 MAP2K5 STX6 PUDP YIF1B TRIM27 TCEA2 TLE6 PKD2 MSANTD4 GATAD2B BCDIN3D MAPK13 TSPAN12 ASCC1 TBC1D16 DENND6B CABLES1 ZNF202 OIP5 ASH2L MARS2 APOL2 ARV1 ZBED5 EGR2 CD83 ADA ITGAE PRDX5 BCLAF1 CIRBP UBE2A NDUFB9 IFT38 ITGB2 OTULIN ZMYND11 NSMCE1 MAP7D1 DYNLL1 SLC26A6 GUK1 CSNK1E CD69 ZNF200 STAG1 GEMIN8 MGLL NET1 FOXA3 ABT1 YAF2 H3C7 CD86 SIK3 SNRPD3 JSRP1 PLSCR3 ZNF655 HLA-DQA1 JTB ARID5B TMEM134 LYPLAL1 DIDO1 SREBF1 VPS45 ELMO1 KLHL24 TRIM21 TSPYL1 ZNF217 POLD4 KDSR MAPK3 BIRC5 KLHL9 BMI1 GPT2 ARL8B RBM12 TAOK3 SMAD6 GBP2 TRAIP NIPSNAP1 TAP1 SDC1 EIF4G2 KIF3B STC2 PIM1 SEMA4A EPM2AIP1 TNFRSF17 ALOX5AP CDKAL1 WDR37 ECH1 ATPSCKMT CXCR4 NIP7 GJC1 ITGB7 RDM1 FIGNL1 LAIR2 BCKDHA ABHD14B PRIM1 INF2 HVCN1 PTCD2 BCAP29 THOC7 TAF9B FAM162A CSNK2A2 AHCY MAN2C1 AKIRIN1 PDE12 ABI3 RANBP3 CPXM1 SLC25A39 NUDT16L1 QPRT MRFAP1L1 NINJ2 ARID3B ZDHHC7 HLA-DQB1 PGAM1 STK36 VKORC1 ENO2 HNRNPA0 CCL3L1 WDR54 RNMT HAUS4 SLC25A46 HBG2 RAD23A LACTB FASN NUDT14 ZNF174 HIPK2 RAB20 IL23A NFATC2IP MSH5 CSNK1G1 LILRB4 PFKFB4 CELF2 ZNF207 ATXN2L CHST4 PCF11 CTNS PPIE CDC16 NSMAF RAB11FIP3 GLIPR1 AGBL5 ASNSD1 IRF2BP2 SH2D3C CRELD2 ATP6V0A2 SLC35B1 UPRT HAVCR2 RFX1 RCN1 BTBD6 SLC25A28 RBM25 PFKP LYSMD4 CKAP2 ACKR3 CHRNA5 MCOLN2 YEATS2 SGSH SRGN BRPF3 IMP3 NUDT3 CCL3 ACADVL PRELID3B RAB33A UBA52 WSB1 TRAPPC6A CAPN6 GRK6 MOB4 SLC16A5 ENTREP3 APOL1 PMM2 PIM2 TAS2R43 FKBP1A POLR2C MYNN DEAF1 ADD3 RIT1 KIFBP TEX2 PRMT6 VPS41 HMGCL DGCR8 INSIG1 CSPP1 CHAF1B GINS3 ADRM1 PDLIM1 RAB5B RGS1 SLC5A6 SHCBP1 KRT10 H3C14 SLC33A2 AMY1B ARRDC2 STYXL1 NCAPD2 PIEZO1 SLC25A15 MFF MVD SERINC2 UBALD2 MYOM2 ATF6B POLR3H EXOSC7 TP53INP2 TNFSF9 RPS24 ACTR1B ZW10 ZBTB17 ARPC2 TMEM186 TXLNA METTL1 IVNS1ABP RIOK1 PEX16 ARL1 ERO1A NUDT18 SPTY2D1 UGT2B7 EIF3D ELP2 UCP2 SCARB1 PPM1M GRHPR GUCY1A1 RNF149 SLC7A6OS ZBTB33 ZMYM5 FADS1 NCBP1 OTUD6B LDHA FBXL6 TFRC PFKL FAIM CDC20 PON2 EIF2S2 DPP7 PDXP SUPT4H1 SP3 MSN DUSP10 XPNPEP1 POLR1E ITGB1BP1 RAB4B PPME1 MPHOSPH8 TTC13 IDI1 TRPT1 NFKBIE PTPN6 UTP14A TAX1BP1 TMEM9B CCNT2 SGK1 TMCO6 RPL17 PPP2R5B SCAMP3 LBH RTN4 FCRLA DDA1 SH3KBP1 SRSF5 HBD NAMPT COA3 EIF4EBP1 CACNB2 LSM1 IRAG2 LIG3 SHISA5 HHLA2 NUB1 CDCA7L UFSP2 TRA2A ASB7 R3HCC1 FYN BTN3A1 TSPO CABLES2 KIDINS220 EDN1 R3HDM1 TMEM50B ICAM2 POFUT4 PACSIN2 ERCC8 BRD9 ZC3H12A UNC50 CD22 GPR19 GTF2A2 PTP4A1 RASSF1 ANAPC11 CDKN2C TNFRSF10B SUSD3 CLK3 SNIP1 COPS4 WASF2 ARF1 CRK GLCCI1 MMS19 HDDC3 HIGD1A FAHD2B SLC7A7 IGBP1 UBE2J2 MTA1 PGAM4 COTL1 ALDH1L1 SLC10A3 E2F2 ZSCAN16 TNFRSF13C SYNCRIP CDC42 FCER2 MAP3K11 BTG1 HCFC1 PLAC8 ERAP2 TUBA1C LAPTM5 ZNF576 AVPI1 H4C2 PA2G4 ARSB ANKRD37 TMX2 AMOTL2 COMMD3 PCED1B CTDNEP1 ACLY PIGO RBM3 MIPEP CENPM VARS2 PCED1A BUD31 SLCO2B1 ARL16 XRCC6 UBE2D4 GALNT10 COASY INSIG2 ID2 CENPH SIRPG MAP6D1 SDHAF2 RCSD1 MBOAT7 CDKN1A KLHDC3 DVL3 CLN5 BRI3BP CDC26 NFKBIA DMAC2 GOSR1 MMP7 HP1BP3 IDS TIMM8A TMEM147 EFEMP2 CEP135 EIF4H MCM10 TKT TUBG1 PPIL1 AKAP13 RNF34 HSPA8 ERGIC1 POLR2J2 THOC3 TESK1 TRAF7 DHX29 ZNF263 PPP1R26 STS IL18 CUEDC2 BCHE TIA1 TMEM185B CACNB3 MYPOP MIF4GD SETMAR AGO2 ALG13 URB2 HPS5 TIFA FSBP PNOC PHF19 ZMIZ2 LRRC37B EMC1 PIN1 HACD3 TRADD MAPDA AKR1B1 CCL20 ST8SIA4 KLF2 VEGFA BHLHE22 H2AC19 CDC42SE1 SLC39A10 NQO1 CSTF2 COPS7B RBM42 MYADM LARP1B KLHL6 MGAT2 PYCR3 PNRC2 ELOB MRPS5 TIMM23 EIF2B3 P2RX4 SLC27A5 ETNK1 SUCLG2 DDT MYO1G THG1L DHCR7 RPS16 KDM3A SKA2 PKN1 LRRC49 FAM13B SAMD1 ZNF594 RFC5 GFPT1 UCHL3 HHEX ALDOC RIPK4 PDCD2 NELFB NSRP1 PIGW DEF8 RBM4 RXRA PSD4 CDK5R1 B9D2 MICAL1 SLC2A3 GYPC FADS2 GPAM ISG20 PDSS1 NLRP3 CERK RALGDS GPX4 LMBR1 NR2F2 ZNF394 TPI1 ELOVL6 FHL2 TMPO PDIA5 MED29 CLIP1 AP3M2 ETV5 IFNGR1 VAPA POLR3D DUSP3 RAB27A TPD52 MRPL52 DBP PLCXD1 SIRT1 COX20 ACACA MUTYH UBLCP1 RUFY1 APOBEC3H H1-3 CA11 CHCHD7 SMC4 KPNB1 HDHD5 SRSF6 GRB2 TAF15 RRAS TRMT5 MYH10 KAT8 GPBP1L1 CD40 PRPS2 EGR1 RAD9A CDK5RAP3 PVRIG ATP6V0D1 CAV1 TAGLN2 SF3B4 TMEM14A RBM22 PABIR1 URGCP PGK1 CCNQ KDM2B SNRPA SARM1 PORCN PPP1R3E ASMTL H3C15 IDH1 CCDC24 BCKDK SNX17 HK2 ANAPC13 AIP MRPS25 CNBP CTSZ MYC ALDH16A1 NR2C2AP CHEK1 ACSL3 GOLGA3 ACAT2 LXN DNAJC9 PLEKHA2 CYCS ST3GAL1 TRMT61A AHCYL1 FBXO28 ACYP2 MYLIP APEH SNX25 RPP40 RARA NUP43 CDKN2D ARMC7 RPS7 UBQLN2 ZCCHC7 TRIM68 STX11 HNRNPA2B1 METTL13 MFN1 DGKD PSMF1 KYAT1 ANGEL2 DUSP5 GPI SP140 BRMS1 SKIC2 MAT2A CD48 ANKLE2 TKFC MRPL45 DDX5 SDHA EID2B IER5 LONP1 CRKL POU2AF1 PLAAT4 PEF1 ZFYVE26 TK2 ZNF786 ABHD5 BMP2K EIF4A2 E2F7 NANS CENPB OAS1 EXT2 SPRY1 MACROH2A1 L3MBTL2 STXBP1 STAT2 TSC22D3 HNRNPUL1 AKAP17A MBD1 FAM120AOS HLA-DMB UBAC1 UFD1 ATXN1 ANKZF1 MAN1B1 TADA2B SECISBP2 HMGN2 MR1 SRSF2 DUSP16 DDR1 P4HA1 BTN3A2 POGLUT1 TRIP6 RBSN ANKMY1 AFTPH NT5M COMMD7 TSPAN4 TLR10 PEX11A ADORA2A HSD17B6 SMG5 TMEM62 CYP4V2 EHD4 LDAF1 DBR1 IMPA2 SC5D TRIB3 NOL11 INTS5 NSDHL MCUB DNAJC25 EXOC7 HCCS ACER3 ATP6V0B TRAF5 TUSC2 HK1 MEF2A GGA2 H3C8 CD53 SRPRA GHDC SND1 IL17RB SCFD1 LETMD1 SRSF1 KDM1A CCDC138 CNOT9 BAG6 PARP4 CD52 PPM1K HS1BP3 NAPRT FEN1 TMEM115 DENR VPS37B SEC61A1 GSPT2 TBL1X KLHL42 RCOR3 POLD1 CARM1 FANCI PNPO USPL1 CD2 TMEM187 COXFA4 MTMR9 SRF RPUSD1 ZHX2 NXF1 SQLE ZDHHC16 UBE2L6 TOP3A MGAT3 DENND1A MPZL1 SLC30A1 MED22 ALG14 NOP2 RINL PSTK CBL GPR84 DDX41 NABP1 CREB3L2 POLB RPS29 CHAF1A DNAJC15 OPA3 NOP58 UBE3B SLC4A7 ATP6V0E2 ABCF2 RBM15B NUDT7 ALDOA SDF2 HNRNPA1 EIF5 ALKBH5 ZDHHC14 RLF IER3 RHBDF2 LGTN DHX32 CS GGPS1 SYTL3 GOLM1 VGLL4 MSMO1 LEMD2 S100A9 FH FAM133B PPP2R3C LAT2 CCL3L3 SEPHS2 TIMM10 RASGRP1 H2BC14 ANGPTL6 LPCAT4 SEC14L1 GNGT2 OAS2 DFFA USP38 TRIM8 TRIM5 SELENOS DHX58 FDFT1 CHKA PTPN22 C2CD5 DNAJC12 PILRA G6PD MRPL57 PDK3 RBM5 ADCK2 DCAF16 MLH1 NHERF1 TNF SLC39A14 FDPS BTN2A1 DTX2 HBP1 RNF38 UBE2T NETO2 LCLAT1 VMA12 TMEM126A GPN2 MAP3K13 MED16 SLC2A6 FCGR2B ACSS2 ABCC4 EIF2B4 DOLK CREB1 LGALS3 TFG OGFOD1 TGM5 PEA15 SCD CBR4 HSPA1L HSH2D AMD1 PSMC2 NFX1 RFNG RNF115 SMARCD2 TFB1M DLG3 FEM1A CDC42EP4 NOL6 EEF1AKMT3 ZNF318 DOCK10 CCT6A SIN3A CLCN6 ATG9A MRPS18B ITGAL GBA1 POLE4 H1-5 IP6K1 PELI2 ETV4 BIRC2 H6PD ACOT9 TMEM219 TPM3 SLCO4C1 SLC2A1 ERP29 STUB1 ZFR GBP1 TOR1A UBA7 HYCC2 BLNK ATF3 EMC8 RRS1 H4C3 GABPB2 APOBEC3G HLA-DMA TBC1D19 TMEM165 RERE CD58 KCNN3 POLR1C RNF114 FAM111A TNFAIP3 SNRNP70 TRIP13 DMBT1 TDG RHBDD1 GLG1 CWC15 FCGRT GLMN TWF2 PARP3 FBXO7 PEX5 HMGCR BABAM2 ADARB1 ARHGAP4 EXOSC10 TRERF1 SERGEF ZNHIT6 TRIM25 XPO5 ACSS1 BNIP3 MED19 MLF2 TBPL1 MAD2L1BP TNFRSF13B HERC1 PIGY MOB3A ARHGAP31 UPF2 CCDC6 UBE2E1 FASTKD4 LLGL1 MBTD1 NOSIP SLC61A1 CLK2 HABP4 PMM1 CD70 NCOA4 DDIT4 CASP3 GLRX3 SLC50A1 CCDC97 EZR BIN1 SUMF2 PTS CAPZB MID1IP1 SIL1 PUM2 PIK3R5 EDEM1 HAUS2 H2BC11 PGBD1 MOAP1 SCPEP1 KLHL27 CCDC51 NPC1 PTPRA SPRY4 PDSS2 AP3S1 IFIT2 ZSWIM4 TMEM143 ADNP2 CYFIP2 NCF1 FZD2 HSPA14 CCL5 PTTG1IP NKG7 ANG ARPC1A ZNF274 IL32 GGA1 TCF3 ACY1 WIPI1 KLF6 POLR2L EIF1AX CERT1 MTHFR MPI IL21R USP4 ZNF35 WDR53 CDCA3 DNAJB12 NOP56 DCAF8 STN1 KAT2B PGLS DYNC1LI2 ZBTB5 BTG2 PARVB PTDSS2 CRTC3 NCOA5 VPS37D H2AC4 PCYT2 ACAP1 OPRL1 MSRB1 MRPL1 GNPDA2 GATM LRP5 RTCA LNPEP NDUFA6 MYO9A SH3GLB1 DBNL NOCT TOB2 UFM1 SPATA20 ABHD3 XTBD1 CHCHD6 POC1A NECAP1 HRAS WDR18 BZW2 FAR2 CDK9 THNSL1 ST6GALNAC4 KLHL28 FUT4 LRRC56 PATE2 STING1 MAP4K1 MAN2B1 XPO4 FAM89B TRAF1 CSTF2T CDK13 ATG14 RMDN3 AUP1 URM1 SPAG4 IFIT3 GRK2 SSTR2 SUGP1 EXOSC5 DHPS RELL2 CYB5R3 ABR COMMD2 ARID3A NKTR LANCL2 POLE3 BSPRY VIRMA YRDC TRIB1 UIMC1 SHKBP1 OSBP BHLHE40 LY96 TRAPPC12 SLC25A1 FXYD5 GMPR2 UBE2C TMEM70 ENO3 POLD2 SLC25A12 CYP20A1 ADPRS ZNF341 CCNE1 PKM DPCD UBE3C ZNF577 KIAA1191 TPRKB NR1H2 RWDD1 GAA CCDC25 EGLN1 PSMD6 H2AC15 YJEFN3 PRRT3 FAHD1 TOP1MT LSM10 CDC14B FBXL18 DNAJC21 NISCH CKMT1A HMGA1 TBC1D10C SRP19 CYB5R1 NARF DIMT1 PGAP6 RBL1 SDHC PHAX MTOR EML3 UGT2B17 NEIL2 UBTF NCAPG2 NDC80 AFG2B MTERF1 GBE1 CIMAP1B TNIP1 HBEGF MLEC THOC1 MAP2K1 PRPSAP2 MAPK14 BNIP3L SRRT MIS12 TMEM87A WBP2 ARMC10 KANK2 YTHDF1 MPC1 ZWINT ARL2BP VGF TBCC CRBN GDF15 MEOX1 CCDC86 MACROD1 AKR1A1 LRIG1 KIF11 INPP5D MCRIP1 MPPE1 AKR1C3 RAB23 LSS SLC25A20 SPAG7 PHF14 BID STMN1 SEMA4D CD79B PRCC CETN3 UBE2K HMGCS1 ISG20L2 TOR1AIP1 ADPGK GNG10 COPS3 SSH2 TMEM127 SLC15A4 LDLR SLC44A2 ZBTB9 GPR180 ZNF17 ABHD12 SNAP29 NACC2 CSRNP1 LPIN1 WDR20 STK25 LRRC28 LRR1 RPL28 SLC35B2 SYPL1 NLRP8 VARS1 TTPAL RAB11FIP1 ATP6V0E1 SPATS2L MNT HSPA5 ICA1 RNF26 LYSMD2 CGGBP1 UNG SYF2

Column: 204_2017_2102_MOESM1_ESM.xlsx-mRNA_microarrays-Unnamed_21
Genes (84): SNRNP70 TPK1 FCRLA GNL2 MPC1 TRIP13 ZNF622 CTPS2 ID2 TNFSF9 PLIN2 IPO4 VCL ATF4 GTF2H5 PRMT1 PCCA DENND2D NELFE SLC7A5 IRAG2 ABCF2 HERPUD1 PLEKHA2 PDCL3 SAMM50 EIF4A3 CCNH TIMM44 GDF15 CDC26 POLR3C ZC3H10 PNPO ZBTB25 SCCPDH HNRNPAB UTP4 CBY1 YARS1 FBXL6 DYNLRB1 IL32 FARS2 FAS TRAP1 VPS33A CIAO1 EBNA1BP2 EIF6 EIF3B HAVCR2 RGS16 ATAD3A GMPPB SLC44A1 DCTN3 OGA VARS1 STEAP1 DDX19B EDN1 WDR12 PUM3 NDUFS4 CDKN1A NOC4L SPG7 MPC2 EIF2S2 IDH3B H4C9 RPL28 DDX39A AVPI1 SGK1 MXD4 SFXN4 NINJ2 CHKA GABPB2 SLC15A3 CTSH IMP4

Column: 204_2017_2102_MOESM1_ESM.xlsx-mRNA_microarrays-Unnamed_26
Genes (98): PUM2 ROMO1 GOLM2 SLC4A7 NAMPT GATM RFC4 PTPRA PLCG1 MRPS21 SKP2 HNRNPA1 H4C3 MRPS6 GPN2 RPL38 DYRK1A TUBA1B RPS27L UGP2 CNOT8 TSTD1 RNF40 ATP1B3 POLE4 ATP5ME DYNLL1 SRP9 IDH1 RPS26 SUN1 PBRM1 IRF2BP2 LSM5 APTX PHLDA3 RPL7L1 SRP19 RFC3 IFNAR2 B3GNT2 DNAJB6 XPC MTPAP TRIM21 BAX MAP3K11 STMN1 FBXO7 TNFSF9 SECISBP2 RHOT1 SLC39A6 RPS28 MRPL52 ABCA7 TNFAIP8 ECD SYPL1 CNIH1 SF3B4 CCDC34 CISD1 RPS16 LGTN KDSR MTHFD2 HNRNPH2 NUP50 RPL26L1 RAB5C ZCCHC8 MRPL21 RNF220 LBR SUMO2 ERH PPHLN1 CSNK2A1 PLXNB2 NDUFA1 STEAP1 PSMG2 POLR2G ATF4 SPAG9 CDK5R1 PPP6R1 HNRNPK H4C12 AGPAT5 ELOB HERPUD1 HCST TUBG1 PSMC1 NDUFA2 PRDX3
